Source: Rummagene, which extracts columns of genes from supplementary tables. Genes are given as human symbols even where the study used another organism, and not in the table's order.

Genes (7): CSPG4, MCAM, NT5E, PDGFRB, PECAM1, PTPRC, THY1
Column: SCI2017-4972078.nxml--Cell_surface_marker
Caption: As indicated in **Table 1**  Expression of cell surface markers in pericytes derived from normal tissue and pediatric nervous system tumorsNP-Ad (%)∗CD146NG2PDGFRβCD31CD45CD105CD90CD73

Paper: PMC5434472
